Paper: PMC5473753
Gene lists read by software from the paper's tables and supplementary files (Rummagene). Names were converted to human gene symbols, whatever the organism studied; row order is not kept.

Column: 1731.nxml--Symbol
Caption: significant enrichment for HLA class II antigen presenting genes associated with the immune response (**Table 3**)  Putative deleted genes and their expression in the LNCaP and PC3 prostate cancer cell linesLNCaPPWRN1PC3ATP6V0A1CDH18CICCTNNA1DDX3YDHX58DYDC1DYDC2FAM213AGHDCHCRTHSPB9KAT2AKCNH4LIPJLRRTM2MAT1AMIR548ATNLGN4YPAFAH1B3PRR19PTENPTRFRAB5CRNLSSH2D4BSIL1SIRPB1STAT3STAT5ASTAT5BMEM145TMSB4YTSPAN14TSPY1TTTY13TTTY15USP9YUTY
Genes (35): LRRTM2, DYDC2, HSPB9, TSPAN14, PTEN, ATP6V0A1, SH2D4B, LIPJ, MAT1A, TSPY1, KAT2A, HCRT, STAT5A, TMSB4Y, CIC, SIRPB1, UTY, CAVIN1, RNLS, CDH18, SIL1, DYDC1, DDX3Y, GHDC, DHX58, PRXL2A, NLGN4Y, PAFAH1B3, KCNH4, STAT3, RAB5C, USP9Y, STAT5B, PRR19, CTNNA1
